Paper: PMC7322345
Source: Rummagene, which extracts columns of genes from supplementary tables. Genes are given as human symbols even where the study used another organism, and not in the table's order.

Column: main.nxml--Target_Gene
Genes (17): THADA NTRK1 NTRK2 AXL NRG1 BRAF FGFR1 MET EGFR ALK FGFR2 RET PDGFRA NTRK3 FGFR3 MYB ROS1

Column: mmc2.xlsx-Table_S2-Gene_with_Fusion
Genes (6): BRAF ALK EGFR RET ROS1 MET
